Paper: PMC6562487
Gene lists read by software from the paper's tables and supplementary files (Rummagene). Names were converted to human gene symbols, whatever the organism studied; row order is not kept.

Column: cancers-11-00672.nxml--Cytokines_Chemokines
Genes (14): CCL2, CCL5, CXCL10, IL10, IL13, IL15, IL17A, IL2, IL4, IL5, IL6, IL7, IL9, VEGFA
